Paper: PMC7783427
Source: Rummagene, which extracts columns of genes from supplementary tables. Genes are given as human symbols even where the study used another organism, and not in the table's order.

Column: am-2020-04-245.nxml--Gene_s
Caption: and to elucidate the first example of a digenic mechanism causing a distal myopathy (**Tab. I**)  List of distal myopathies and causative genesTIA1SQSTM1+TIA1TTNMATR3ACTN2MBNOTCH2NLC, LRP12 and GIPC1PLIN4VCPMYOTLDB3DESCRYABDYSFGNEFLNCDNAJB6HSPB8ANO5RYR1MYH7NEBADSSLKLHL9CAV3DNM2
Genes (23): DYSF, MYOT, MATR3, KLHL9, PLIN4, HSPB8, CAV3, GNE, DNM2, MB, MYH7, VCP, ACTN2, NEB, LDB3, RYR1, DNAJB6, TTN, DES, CRYAB, ANO5, TIA1, FLNC
